Paper: PMC8156828
Gene lists read by software from the paper's tables and supplementary files (Rummagene). Names were converted to human gene symbols, whatever the organism studied; row order is not kept.

Column: molecules-26-02943.nxml--Target_Antigen
Caption: most popular with regard to ADC development, though analysis of currently approved ADC therapies (**Table 2**)  ADCs currently approved for clinical use in the European Union and the USACD30Nectin-4CD33CD22CD79bTROP2HER2BCMA
Genes (6): CD22 CD33 ERBB2 TACSTD2 TNFRSF17 TNFRSF8
